Paper: PMC9797991
Gene lists read by software from the paper's tables and supplementary files (Rummagene). Names were converted to human gene symbols, whatever the organism studied; row order is not kept.

Column: DataSheet_1.docx-1-Supplementary_Table_2_Summary_statistics_of_SNPs_for_urate_level_to_estimate_the_causal_effect_on_CRP_IL-6_TNF-α_and_IGF-1_9
Caption: of selected SNPs to instrument urate level in our MR study was summarized in **Supplementary Tables S1**  Click here for additional data file
Genes (98): CLDN14 CMIP CASP9 SLC22A12 TAT HNF4A ZNF518B HOXD8 IGF1R KLF15 IGF2 DACH1 SLC47A1 TCF7L2 DNAJC13 ERBB4 MLXIPL NECTIN2 HAO2 FTO WDR1 R3HDM2 DCDC1 LRP2 ZNF148 NCOA7 MPPED2 HNF4G CPS1 NRG1 KDF1 CYP1A1 TP53INP2 NBPF20 KLC1 RELA ATXN2 SKI TSKS RREB1 PNPLA3 THBS1 MC4R BICC1 MBD5 FGF5 SLC2A9 EEIG1 VEGFA USP38 UNCX RAI14 SPP1 NIPAL1 USP2 NRG4 SLC22A11 CUBN FBRSL1 SLC7A9 SLC17A1 RERG UMOD MYO9A HNF1A H4C3 GCKR GOLPH3L SLC16A9 STC1 SLC22A7 AAK1 JAG1 BCAS3 ABCG2 HMGB1 MECOM CHRNA5 TRIM46 CPT1C UNC5CL NEO1 ESRP1 DDX1 PRKAG2 SHLD2 ARL6IP5 TMEM18 A1CF B4GALT1 TMEM171 NSD1 PDE4C ATP6V1B1 HLF KDM4B TECPR1 INSR
